Paper: PMC5120166
Gene lists read by software from the paper's tables and supplementary files (Rummagene). Names were converted to human gene symbols, whatever the organism studied; row order is not kept.

Column: 40064_2016_Article_3682.nxml--Unnamed_0
Caption: Table **3**  Comparison of plantar pressure between HBM and HSM (mean ± SD)HBMPressure–time integral (Kpa*s)HOTMFCFLFPeak pressure (Kpa)Contact area (cm2)
Genes (5): FUT1, LTF, HBM, OXT, CFTR
